Paper: PMC10300212
Gene lists read by software from the paper's tables and supplementary files (Rummagene). Names were converted to human gene symbols, whatever the organism studied; row order is not kept.

Column: main.pdf-3-Unnamed_0
Genes (7): AKT1, BGLAP, COL1A1, GAPDH, RETN, RUNX2, SP7

Column: main.pdf-13-Unnamed_0
Genes (6): AKT1, BGLAP, COL1A1, GAPDH, RUNX2, SP7
